Paper: PMC10569057
Source: Rummagene, which extracts columns of genes from supplementary tables. Genes are given as human symbols even where the study used another organism, and not in the table's order.

Column: nihms-1904075.nxml-Table_1-Gene_Name
Genes (125): BST1, GAS1, LYPD4, HYAL2, EFNA4, MMP25, CPO, LY6L, GPC2, PRSS41, SEMA7A, ITLN1, OTOA, CFC1, ALPI, TNFRSF10C, CNTN6, CPM, LYPD6, EFNA3, MDGA1, LY6K, LYPD6B, TECTB, PRSS55, GFRA4, CD52, PLET1, CNTFR, GFRA2, NTNG2, TFPI, CNTN4, RTN4R, ENPP6, VNN1, ALPL, LYPD8, CEACAM8, CNTN1, CD14, GPC6, LY6H, RTN4RL1, PSCA, SPRN, NTNG1, DPEP3, EFNA2, FCGR3B, RAET1L, ULBP1, LSAMP, LY6S, GFRA1, GPIHBP1, PRSS21, CEACAM7, CNTN3, LY6E, SPAM1, RTN4RL2, ACHE, IZUMO1R, TREH, IGSF21, LY6G6D, ULBP2, SPACA4, LYPD3, GFRA3, DPEP2, GPC5, CD177, OMG, NRN1, RECK, RAET1G, LY6D, THY1, CRIPTO, CNTN5, HJV, PRNP, CD160, MMP17, BST2, CD48, UMOD, GPC3, GP2, PRND, NEGR1, CA4, LY6G6C, NRN1L, ULBP3, RGMA, ART4, EFNA1, OPCML, LYPD1, ALPP, TEX101, BCAN, TECTA, XPNPEP2, VNN2, EFNA5, GPC1, CNTN2, ART1, ALPG, CDH13, LYPD5, FOLR2, NTM, CD24, LYPD2, MDGA2, GPC4, NCAM1, GML, GLIPR1L1, LYNX1
